Paper: PMC9352474
Gene lists read by software from the paper's tables and supplementary files (Rummagene). Names were converted to human gene symbols, whatever the organism studied; row order is not kept.

Column: BMRI2022-9230784.nxml--Gene
Genes (6): AKT1, MMP13, TNF, TNFRSF1A, TRADD, TRAF2
